Gene lists read by software from the paper's tables and supplementary files (Rummagene). Names were converted to human gene symbols, whatever the organism studied; row order is not kept.

Genes (12): CBL, EZH2, FLT3, GATA2, IDH2, KRAS, NF1, PHF6, PTPN11, SF3B1, U2AF1, ZRSR2
Column: v319.xml-Table_2-Major_class_of_genetic_mutation

Paper: PMC11096042
